Paper: PMC13490598
Source: Rummagene, which extracts columns of genes from supplementary tables. Genes are given as human symbols even where the study used another organism, and not in the table's order.

Column: 41467_2026_75698_MOESM3_ESM.xlsx-Supplementary_Table_1-Unnamed_1
Genes (989): A3GALT2, AARSD1, ABCA1, ABHD18, ABI3BP, ABITRAM, ABLIM2, ABLIM3, ABO, ABRAXAS2, ACOXL, ACP2, ACYP2, ADAM12, ADAM19, ADAMTS19, ADAMTS20, ADAMTS6, ADAMTS8, ADAMTS9, ADAMTSL1, AEN, AFAP1, AGBL2, AIDA, AKAP10, AKIP1, ALAS1, ALCAM, ALDH3B2, ALDH9A1, ANGPT1, ANGPT2, ANGPTL2, ANKH, ANKRD54, ANTXR1, ANXA11, ANXA9, AP1S3, AP5B1, APOBEC3A, APOC1, APOE, APP, AREL1, ARFGAP2, ARHGAP1, ARHGAP20, ARHGAP27, ARHGEF12, ARHGEF2, ARHGEF3, ARID5B, ARIH2, ARL17A, ARL17B, ARMH1, ARNT, ARTN, ARVCF, ASAP1, ASH1L, ASPN, ATAT1, ATG13, ATP5PF, B3GNT7, B4GALT2, BABAM2, BAMBI, BANF1, BCAR3, BCAS3, BCL2L11, BCLAF1, BICC1, BICD2, BMP2, BMP4, BMP5, BMP6, BMPR1A, BNC2, BORA, BRD3, BRMS1, BTBD18, BTN1A1, BTRC, C14orf39, C1GALT1, C1QTNF12, C1QTNF5, C22orf23, C6orf136, C9, CADM1, CADM2, CALCB, CALD1, CALHM2, CAMK1D, CAPZA1, CASQ2, CATSPERB, CATSPERZ, CAV1, CAV2, CBL, CCBE1, CCDC13, CCDC157, CCDC17, CCDC18, CCDC3, CCDC71, CCDC83, CCDC88C, CCND1, CCND2, CCNL2, CD22, CD248, CD34, CDC27, CDCP2, CDH11, CDKN2A, CDKN2B, CEBPZ, CELF1, CELF2, CENPP, CENPS, CENPS-CORT, CEP112, CEP120, CEP128, CERS2, CFAP36, CHD6, CHEK2, CHP1, CHRDL1, CHRM4, CHRNA4, CHST6, CHSY1, CIB1, CIB2, CIROZ, CKAP5, CKLF, CKLF-CMTM1, CLEC18A, CLEC18C, CLIC5, CLVS2, CMTM1, CMTM2, CMTM3, CNN1, CNTF, COL11A1, COL12A1, COL16A1, COL18A1, COL24A1, COL4A1, COL4A3, COL4A4, COL5A2, COL6A2, COL8A1, COL8A2, COLEC12, COLGALT2, COMT, CPE, CPEB3, CPED1, CPVL, CRADD, CRAMP1, CRB2, CREB3L1, CRHR1, CRIM1, CSF2, CSHL1, CSK, CSTPP1, CTNNAL1, CTNND1, CTPS1, CTSB, CTSS, CTTNBP2, CUEDC2, CYFIP2, CYLC1, CYP26C1, CYRIB, DAB2, DAP3, DAPP1, DCAF4, DCC, DCPH1, DDB2, DDIT4L, DDR2, DENND1A, DENND2B, DEPDC5, DHRS7, DHX16, DHX35, DIS3, DISP3, DLC1, DLST, DMAP1, DMPK, DMWD, DNAAF5, DNAJB14, DNALI1, DNM3, DNMT1, DNMT3B, DOCK6, DPCD, DPH1, DRC12, DSE, DUSP2, DYDC1, DYDC2, ECI1, ECM2, EEF1AKMT2, EFCAB13, EFCAB5, EFCAB8, EFEMP1, EHBP1L1, EHD1, EHD4, EID2, EID2B, EIF2AK4, EIF3L, EIF4ENIF1, ELOVL3, ELP1, EMID1, ENPP3, ERG, ERI3, ERICH1, ERVMER34-1, ETS1, ETV7, EVA1C, EVI2B, EWSR1, EXD1, EXOC2, EXOC6, EXTL2, EYA2, F2, FAM120B, FAM13A, FAM171B, FAM180B, FAM53B, FANCA, FANCC, FANCE, FASLG, FBN1, FBXO31, FBXO32, FBXW4, FCF1, FERMT2, FLNB, FLT1, FMNL2, FNBP4, FNDC3B, FNDC9, FOCAD, FOSL1, FOXF1, FOXI3, FOXO3, FOXP1, FOXP4, FRRS1L, FRZB, FSIP1, FZD10, GABPA, GABRR1, GALNT11, GALR3, GAS2L1, GAS7, GATA2, GATA5, GBF1, GBP6, GCAT, GCNT1, GLIS1, GLIS3, GLT8D1, GLTP, GMDS, GNAI2, GNAT1, GNB1L, GNG7, GNL2, GNL3, GNPNAT1, GOLGA6A, GON4L, GOSR2, GPBP1L1, GPM6B, GPR45, GPR75, GPR88, GRB10, GSX2, GTF2A1, GTF2E2, H1-0, H1-8, H2AZ1, H2BC18, HACD4, HAO1, HAUS6, HAUS8, HBP1, HCAR2, HCAR3, HCRTR1, HELB, HERC2, HEY2, HHATL, HHIP, HHIPL2, HIC1, HIF1AN, HIGD1A, HIP1, HIVEP3, HLA-A, HMGA1, HMGA2, HMGB3, HMGN4, HMGXB3, HSD17B3, HSF2, HSPA12A, HSPA4L, HYAL1, IARS1, IFITM3, IFRD2, IHO1, IL11, IL17RD, IL3, IL34, INCA1, INO80, INPP5B, INSM2, INSYN1, INTU, IP6K2, IPPK, IQGAP1, IRAK1BP1, ISG20, ISLR, ITGA2, ITGA9, ITGAV, ITGB3, ITGB5, ITGB6, ITIH1, ITPA, ITPR1, ITPR2, JAKMIP2, JAM2, JAM3, JMJD1C, JMJD7, JPH3, KALRN, KANK2, KANK3, KANSL1, KBTBD4, KCNK5, KCTD10, KCTD15, KCTD18, KCTD20, KDM4A, KHDC4, KIF18A, KLF17, KLF3, KLF5, KLHDC4, KLHL11, KLHL27, KLHL29, KLHL38, KLHL40, KLHL5, KMT2C, KPNA4, KPNB1, KREMEN1, LAMA5, LAMB2, LAMC1, LAMTOR3, LARGE2, LARP1B, LATS2, LDB3, LEPR, LEPROT, LGALS1, LGR6, LHFPL5, LHPP, LIF, LMO7, LMX1B, LNX1, LOXL1, LPP, LPXN, LRP4, LRRC1, LRRC37A, LRRC37A2, LRRC52, LSMEM2, LTBP2, LTBP3, LTO1, LY75, LY75-CD302, LYN, LYPLAL1, LZTFL1, MADD, MAMLD1, MANEAL, MAP2K6, MAP3K11, MAP7D1, MAPK8IP1, MAPKBP1, MAPRE1, MAPT, MARK2, MASP2, MAST2, MAT1A, MCM2, MCPH1, ME3, MEAF6, MECOM, MED19, MEIOSIN, METTL15, MFF, MFRP, MFSD8, MGST3, MIA3, MICAL3, MICALL1, MINAR2, MINDY1, MKX, MLLT3, MMAB, MMACHC, MMP15, MNAT1, MOV10, MPDZ, MPI, MROH9, MRPL20, MRPL39, MSI2, MTAP, MTCH2, MTF1, MTFP1, MTHFSD, MTMR11, MTMR3, MTUS1, MUC13, MUTYH, MVB12B, MVK, MXRA5, MYBPC3, MYH9, MYL12A, MYL12B, MYL4, MYO1C, MYO9B, MZF1, NAT1, NATD1, NCR3LG1, NDP, NDST3, NDUFB8, NDUFS3, NECAB3, NEK4, NF1, NFIB, NFKB2, NHERF2, NHLH1, NMB, NMUR2, NOL8, NOX4, NPC2, NPEPPS, NPM3, NPTN, NR1H3, NR3C1, NRBF2, NRIP3, NRM, NSF, NT5C3A, NT5DC1, NT5DC2, NTAQ1, NTRK1, NUCB2, NUCLEOLIN, NUDT1, NUP160, OCA2, OGN, OMD, OPA3, OR10Q1, OR1S2, OR4D6, OR56A3, OR5A1, OR5A2, OR5B2, OR5B21, OR6Q1, OR9Q1, OTX2, P4HA2, P4HTM, PABIR2, PACSIN3, PAIP2B, PAK2, PARD3B, PARVA, PASK, PAWR, PBRM1, PCNX3, PCNX4, PCSK5, PDE7B, PDGFRL, PDLIM4, PDS5B, PDXP, PEF1, PEX14, PEX16, PFN2, PGF, PGRMC2, PHC2, PHTF2, PIBF1, PIK3C2A, PIK3CG, PIK3R3, PIK3R4, PITPNA, PITPNB, PITX2, PKD2, PKHD1, PLA2G3, PLA2R1, PLCE1, PLCG1, PLEKHG2, PLEKHG5, PLEKHM1, PLK4, PML, PNPLA1, PNPT1, POLA2, POLR1F, POLR1H, POLR2F, POU2F3, POU6F2, PPP1R12B, PPP1R18, PPP4R3A, PPP4R3B, PPT2, PQBP1, PRCC, PRDM11, PRDM16, PRDX1, PRKAG2, PRKAR2A, PRKCE, PRKD3, PRKG1, PROX2, PRPF18, PRRX1, PRSS23, PRTFDC1, PRXL2A, PSMB9, PSMC3, PSMD14, PSME4, PTBP1, PTPMT1, PTPN11, PTPN12, PTPN13, PTPRB, PURG, PVR, PXT1, QRICH1, QTMAN, RAB11FIP3, RAB26, RAB3GAP1, RAI14, RALGPS1, RAPSN, RARB, RASL10A, RASL11B, RASSF1, RBM14, RBM14-RBM4, RBM25, RBMS3, RBPMS, RCOR2, RDH16, REC114, REEP3, RELN, RFK, RFPL1, RFX4, RFXAP, RGP1, RGS5, RHAG, RHBDD1, RHOC, RIC8B, RIN1, RIT1, RND2, RNF13, RNF185, RNF212, RNF215, RNF39, ROCK2, RPE65, RPS13, RPS16, RPS6KL1, RRAGA, RS1, RSBN1L, RSPH6A, RSPO1, RTL10, RTL9, RTN4RL2, SACK1A, SASH1, SASS6, SAXO1, SBF2, SCARF2, SCD, SCFD2, SCMH1, SCRN3, SCUBE2, SCYL1, SEC14L2, SEC31B, SELENOH, SELENOM, SEMA3A, SEMA3B, SEMA3D, SEMA3E, SEMA3F, SEMA4B, SEMA6C, SEMA6D, SEMA7A, SENP2, SEPTIN7, SERPINF1, SF3A1, SF3A3, SF3B4, SFI1, SFMBT1, SFTPA1, SFTPA2, SFTPD, SGSM2, SH2D2A, SH2D4B, SHB, SIX1, SIX4, SIX6, SLC22A3, SLC22A4, SLC22A8, SLC24A5, SLC25A20, SLC25A31, SLC26A2, SLC27A5, SLC2A12, SLC30A7, SLC35D4, SLC38A11, SLC38A3, SLC38A6, SLC39A11, SLC39A13, SLC43A1, SLC48A1, SLC52A1, SLC68A1, SLC71A1, SLF2, SMAD6, SMAD9, SMG6, SMIM18, SNAI1, SNED1, SNIP1, SNUPN, SNX32, SOX10, SP2, SPATA12, SPI1, SPIN1, SPIRE2, SPMIP4, SPMIP9, SPNS3, SPON2, SPOUT1, SPPL2C, SPRED2, SPTBN1, SRPK1, SRR, SRRM2, SRSF3, SSBP3, SSH1, SSR2, ST3GAL3, ST6GAL1, ST7L, STAB1, STARD4, STH, STK38, STOML1, STRA6, STXBP6, STYX, SUPT3H, SV2A, SVBP, SVEP1, SYN3, SYNDIG1L, SYNE3, SYT11, SYT13, SYT2, SYT9, TAF4, TAL1, TANGO2, TAP2, TARDBP, TBC1D10A, TBC1D21, TBK1, TBKBP1, TBL3, TBX1, TBX2, TBX21, TCEANC, TCF12, TCF4, TCF7, TCF7L2, TEAD1, TES, TESK2, TET2, TFAP2B, TFEC, TFPI, THADA, THBS4, THSD4, THSD7A, TIGD6, TIMM17B, TINAGL1, TLCD5, TLE3, TLL1, TLN1, TM4SF20, TM7SF3, TMCO1, TMEM115, TMEM119, TMEM151A, TMEM181, TMEM229A, TMEM245, TMEM37, TMEM60, TMEM69, TMEM8B, TMEM9B, TMPRSS12, TMX2, TNFRSF25, TNS1, TOR1AIP1, TOR1AIP2, TRABD2B, TRAPPC3, TRIB2, TRIM22, TRIM28, TRIM29, TRIM31, TRIM71, TRIOBP, TSC22D2, TSPAN14, TSPAN18, TSPYL1, TSPYL6, TSR1, TTC28, TTLL5, TUBB, TUBB6, TXNRD2, UBE2D2, UBE2T, UBE3B, UBL7, UBQLN4, UCK2, UCKL1, UMPS, USP10, USP17L4, USP19, USP38, USP46, VANGL1, VAV2, VCAM1, VGLL4, VPS9D1, WAC, WIPI2, WNT2B, WNT3, WNT8A, WNT8B, WNT9B, WRN, WWP2, XKR6, XPOT, YAP1, YLPM1, YPEL4, YRDC, YY1AP1, ZBTB1, ZBTB16, ZBTB25, ZBTB34, ZDHHC24, ZDHHC5, ZFP28, ZFP91, ZFYVE1, ZHX2, ZHX3, ZMAT5, ZMYND10, ZNF219, ZNF276, ZNF280D, ZNF322, ZNF350, ZNF362, ZNF366, ZNF408, ZNF470, ZNF471, ZNF516, ZNF638, ZNF652, ZNF774, ZNRD2, ZNRF3, ZRANB3
